Paper: PMC10932914
Source: Rummagene, which extracts columns of genes from supplementary tables. Genes are given as human symbols even where the study used another organism, and not in the table's order.

Column: v319.xml-Table_2-Gene
Genes (13): EYA1, FGFR2, GLI3, GREB1L, HS2ST1, ITGA8, LRP4, NPNT, RET, ROBO1, WNT4, WNT9B, ZIC3
